Gene lists read by software from the paper's tables and supplementary files (Rummagene). Names were converted to human gene symbols, whatever the organism studied; row order is not kept.

Genes (24): ARRDC4, ASNS, ATF3, ATF4, BATF3, BHLHE40, CEBPB, CHAC1, DDIT3, GPCPD1, HERPUD1, HSPA5, HSPA6, IGFBPL1, MFAP3, NEDD9, PCDHGC3, RPL36A-HNRNPH2, RTL1, SDF2L1, SESN2, TMEFF1, TXNIP, XBP1
Column: 12877_2023_3793_MOESM7_ESM.xlsx-Aging_gene_PCC_c0_6_p0_05_resul-Unnamed_1
Caption: correlations of UPR-related genes and EIF5A2 used here can be found in Additional file **7**  Additional file 7. Correlation of UPR-related genes and EIF5A2

Genes (10): ATF3, ATF4, BHLHE40, CEBPB, DDIT3, EIF5A2, RHOXF1, SOHLH1, XBP1, ZNF699
Column: 12877_2023_3793_MOESM11_ESM.xlsx-Sheet1-Symbol
Caption: RHOXF1 were correlated to NEDD9 and ULK4P2 (details can be found in Additional file **11**)  Additional file 11. Correlation analysis between DEGs and EIF5A2 in human glial cell tissue database

Genes (14): ALX4, ATF3, ATF4, BHLHE40, CEBPB, DDIT3, EIF5A2, RHOXF1, SOHLH1, TBX20, TGIF2LX, XBP1, ZNF479, ZNF699
Column: 12877_2023_3793_MOESM10_ESM.xlsx-Sheet1-Symbol
Caption: and the validated UPR-related genes in Fig. 4D can be found in Additional file **10**  Additional file 10. Correlation analysis between differentially expressed TFs and the validated UPR-related genes

Genes (9): ASNS, ATF3, ATF4, CEBPB, EIF5A2, GAPDH, HERPUD1, HSPA5, XBP1
Column: 12877_2023_3793_MOESM1_ESM.xlsx-Sheet1-Information_of_qRT-PCR_primers_used_in_gene_expression_qualification
Caption: was performed according to standard procedures and RT-qPCR was carried out on the Bio-Rad S**1**  Additional file 1. Primers sequence. Information of primers used in RT-qPCR experiments throughout the present study

Genes (13): ALX4, ATF3, ATF4, BHLHE40, CEBPB, DDIT3, RHOXF1, SOHLH1, TBX20, TGIF2LX, XBP1, ZNF479, ZNF699
Column: 12877_2023_3793_MOESM8_ESM.xlsx-Sheet1-The_differentially_expressed_transcription_factor_TFs_following_overexpression_of_EIF5A2
Caption: the levels of 13 TFs (Fig. 4A. Details can be found in Additional file **8**)  Additional file 8. Differentially expressed TFs in EIF5A2-OE group

Paper: PMC9906866
